Paper: PMC5749571
Gene lists read by software from the paper's tables and supplementary files (Rummagene). Names were converted to human gene symbols, whatever the organism studied; row order is not kept.

Column: opth-12-049.nxml--Gene
Caption: phenotype.23 Five subjects had an unusually high number of additional mutations (Tables 3 and **4**)  Multiple compound heterozygous mutations identified in a subject with multiplex RPJB40RPGRIP1LCDH23FAM161AGUCY2DUSH2A
Genes (26): ABCA4 ADGRV1 AIPL1 BBS4 CA4 CEP290 CLN3 CNGB3 CRB1 FAM161A GNAT2 GUCA1A GUCY2D KIF7 NR2E3 OTX2 PDE6A PROM1 PRPF31 PRPH2 RP1 RP1L1 RPE65 RPGRIP1 RPGRIP1L USH2A

Column: opth-12-049.nxml--Subject
Genes (5): CDH23 FAM161A GUCY2D RPGRIP1L USH2A
